Paper: PMC11231584
Source: Rummagene, which extracts columns of genes from supplementary tables. Genes are given as human symbols even where the study used another organism, and not in the table's order.

Column: zcae029.nxml-Table_1-RP
Genes (8): RPL15, RPL24, RPS15, RPS6, RPLP0, RPL10, RACK1, RPS28
